Paper: PMC7372886
Source: Rummagene, which extracts columns of genes from supplementary tables. Genes are given as human symbols even where the study used another organism, and not in the table's order.

Column: 12935_2020_Article_1409.nxml--Gene_symbol
Caption: FASN. A flow chart of the iTRAQ method used is presented in Additional file **1**  The proteins observed to be differentially expressed by iTRAQ analysis in HepG2 cells: control vs FASN knockdownMYH9MYH10FASNPLECACTBL2MYH14ACTSPTAN1SPTBN1ACTN4hCG_27198MYO1BACTN1LMO7MYO1CALPPKRT1MYL9DSTLUZP1MPRIPTPM2CYTSADSG2KRT10FLIICAPZA1FSCN1TMOD3JUPSVILUACATPM3TPM1DBN1RAI14SPTBN2LRRFIP2KRT2TJP1FLOT1TCOF1DOCK7SIPA1TWF1LYNMYO5CPPP1R18IGKV A18EFHD2MISPPPP1R12BKIAA1671AFAP1GNAI2PAWRPLS1GNAI3ABLIM1FMNL2CD109GNB2TMOD1LAMA5YA61NT5ELRCH3derp12PPP1R9BCD59AIF1LRBM3PCMTD1TRIM21FMNL1TPRNMOCS3TPM4TBC1D5
Genes (74): ABLIM1 ACTBL2 ACTN1 ACTN4 AFAP1 AIF1L ALPP CAPZA1 CD109 CD59 DBN1 DOCK7 DSG2 DST EFHD2 FASN FLII FLOT1 FMNL1 FMNL2 FSCN1 GNAI2 GNAI3 GNB2 JUP KIAA1671 KRT1 KRT10 KRT2 LAMA5 LMO7 LRCH3 LRRFIP2 LUZP1 LYN MISP MOCS3 MPRIP MYH10 MYH14 MYH9 MYL9 MYO1B MYO1C MYO5C NT5E PAWR PCMTD1 PLEC PLS1 PPP1R12B PPP1R18 PPP1R9B RAI14 RBM3 SIPA1 SPECC1L SPTAN1 SPTBN1 SPTBN2 SVIL TBC1D5 TCOF1 TJP1 TMOD1 TMOD3 TPM1 TPM2 TPM3 TPM4 TPRN TRIM21 TWF1 UACA
